Paper: PMC8500962
Gene lists read by software from the paper's tables and supplementary files (Rummagene). Names were converted to human gene symbols, whatever the organism studied; row order is not kept.

Column: JCMM-25-9089.nxml--Related_gene
Caption: the hFOB1.19 cell, while this function was also reversed by circ_0001275 siRNA. circ_0001275 sponged miR‐**3**  Dysregulated circRNAs in osteoporosisCSF1BMP2FOXO1OGNRUNX2RUNX1 Beclin1YAP1 Wnt/β‐cateninAKAP2FOXP1BMP‐2Bcl6GAS1ROCK1VEGF RUNX2Wnt4/β‐cateninCBFBCDKN1B
Genes (11): BMP2 CBFB CDKN1B CSF1 FOXO1 FOXP1 GAS1 OGN PALM2AKAP2 ROCK1 RUNX2
